Source: Rummagene, which extracts columns of genes from supplementary tables. Genes are given as human symbols even where the study used another organism, and not in the table's order.

Genes (481): AARS1, ABCE1, ABCF1, ACAA2, ACACA, ACAT2, ACLY, ACO2, ACTB, ACTN1, ACTN4, ACTR2, ADAR, ADH5, ADK, AHSA1, AIFM1, AKR1B1, ALDH18A1, ALDH2, ALDH7A1, ALDH9A1, ALDOA, AMPD2, ANXA2, ANXA5, AP2A2, AP2B1, AP2M1, APEX1, API5, APMAP, ARCN1, ASS1, ATAD3A, ATIC, ATP2A2, ATP5F1A, ATP5F1B, ATP5F1C, ATP6V1A, ATP6V1B2, ATXN10, BCAR3, BUB3, BZW1, BZW2, CACYBP, CALR, CAND1, CANX, CAP1, CAPZA1, CAPZB, CAT, CBR1, CCAR2, CCT2, CCT3, CCT4, CCT6A, CCT7, CCT8, CDK6, CEP44, CFL1, CKAP4, CKAP5, CKMT1A, CLCC1, CLIC1, CLIC4, CLTC, COPA, COPB1, COPB2, CORO1C, CRABP1, CRYZ, CS, CSDE1, CSE1L, CTNNA1, CTPS1, CTSD, CTTN, CUL1, CUL5, CYFIP1, DARS1, DBN1, DCTN1, DDB1, DDC, DDOST, DDX1, DDX17, DDX39B, DDX3X, DDX41, DDX5, DDX6, DIAPH1, DLAT, DLD, DLST, DNAJA1, DNAJA2, DNAJB1, DNAJC7, DNM1L, DPYSL2, DPYSL3, DPYSL5, DSG1, DSP, ECPAS, EEF1A1, EEF1A2, EEF1D, EEF1G, EEF2, EFTUD2, EIF2S1, EIF2S3, EIF3A, EIF3B, EIF3C, EIF3L, EIF3M, EIF4A1, EIF4A3, EIF5, EML4, ENO1, EPRS1, ERP29, ESYT1, EZR, FARSB, FASN, FDFT1, FDPS, FEN1, FH, FHL1, FHL2, FHL3, FKBP4, FKBP5, FLG2, FLNA, FSCN1, FUBP1, G3BP1, GALNT2, GANAB, GAPDH, GARS1, GART, GCN1, GDI2, GET3, GFPT1, GLO1, GLS, GMPS, GNPDA1, GOT2, GSTP1, HADHA, HADHB, HDAC2, HDGF, HDHD5, HDLBP, HMGB1, HMGCS1, HNRNPA1, HNRNPA2B1, HNRNPA3, HNRNPD, HNRNPH1, HNRNPK, HNRNPM, HNRNPR, HNRNPUL1, HPDL, HPRT1, HRNR, HSD17B10, HSP90AA1, HSP90AB1, HSP90B1, HSPA1A, HSPA4, HSPA5, HSPA8, HSPA9, HSPB1, HSPD1, HSPH1, HYOU1, IARS1, IARS2, IDH1, ILF3, IMMT, IMPDH2, IPO9, ITGB1, JUP, KARS1, KDM1A, KHSRP, KIF5B, KPNA2, KRT14, KRT16, KRT5, KRT77, KRT78, KRT80, KTN1, LANCL1, LAP3, LARS1, LDHB, LMNA, LMNB1, LMNB2, LONP1, LRCH2, LRCH3, LRRC40, MAP1B, MAPRE1, MARCKS, MARS1, MAT2A, MATR3, MB21D2, MCM2, MCM3, MCM4, MCM5, MCM6, MCM7, MDH1, MEMO1, MOGS, MPST, MSH2, MSH6, MSN, MTAP, MTCH2, MTHFD1, MTHFD1L, MTREX, MYH9, MYO1B, NAA15, NAA50, NAMPT, NAP1L1, NAP1L4, NARS1, NASP, NCKAP1, NDUFS1, NDUFS2, NDUFV1, NES, NIPSNAP1, NLN, NNT, NPM1, NQO1, NSF, NSUN2, NUCLEOLIN, NUDC, NUP205, NUP93, OAT, OGDH, OLA1, P4HB, PA2G4, PABPC1, PAICS, PAPSS1, PARK7, PARP1, PC, PCBP1, PCMT1, PCMTD2, PCNA, PDIA4, PEBP1, PFAS, PFKM, PFKP, PFN1, PGAM1, PGD, PGK1, PGM1, PHB1, PHB2, PKM, PLAA, PLOD1, PNP, POGLUT2, POGLUT3, PPA1, PPIB, PPME1, PPP2CB, PPP2R1A, PPP2R1B, PRDX1, PRDX2, PRDX3, PRDX4, PRDX6, PRKCSH, PRKDC, PRMT1, PRMT5, PRPF6, PRPH, PSAT1, PSMA7, PSMC1, PSMC2, PSMC3, PSMC4, PSMC5, PSMD11, PSMD12, PSMD13, PSMD2, PSMD3, PSMD6, PTBP1, PUF60, PYGB, QARS1, QDPR, RAB10, RAB2A, RAD23B, RAN, RANGAP1, RBBP4, RBMX, RCC2, RFC5, RO60, RPA1, RPL17, RPL3, RPL4, RPL5, RPL6, RPL7, RPL7A, RPLP0, RPN2, RPS11, RPS18, RPS2, RPS3, RPS3A, RPS4X, RPS7, RPS8, RPS9, RRM1, RTCB, RTN4, RUVBL1, RUVBL2, SAE1, SARS1, SART3, SCARB2, SDHA, SEC23A, SEC23B, SEC24C, SEC31A, SEPTIN2, SEPTIN7, SEPTIN9, SERPINH1, SF3A1, SF3B1, SF3B2, SF3B3, SFPQ, SFXN1, SHMT2, SLC25A13, SLC3A2, SMC2, SMC4, SND1, SNRNP200, SORD, SPTAN1, SPTBN1, SRM, SRP54, SRP72, SRPRA, SRPRB, SRRT, SRSF1, SSB, SSRP1, STOML2, STRAP, SUCLG2, SUPT16H, SYNCRIP, TALDO1, TARS1, TCERG1, TCP1, TFRC, TIMM44, TKT, TMX1, TNPO1, TOMM70, TPI1, TPP2, TPR, TRIM21, TRIM28, TRIM59, TUBB3, TUFM, TXNDC5, TXNRD1, U2AF2, UBA1, UBA2, UCHL1, UGDH, UGP2, UMPS, UPF1, UQCRC2, USP5, USP7, VARS1, VCL, VCP, VDAC1, VDAC2, VIM, VPS35, WDR1, WDR12, XPO1, XPO5, XPOT, XRCC5, XRCC6, XRN2, YARS1, YARS2, YBX1, YWHAE, YWHAZ
Column: 13046_2025_3573_MOESM1_ESM.xlsx-Table_S2-Supplemental_Table_1

Genes (845): AAAS, AAMDC, AASDH, AASS, ABCA10, ABCC4, ABCC8, ABCD4, ABHD16A, ABHD17A, ABI3BP, ACAT1, ACER3, ACIN1, ACOT7, ACSF2, ACSF3, ACTR6, ADAM15, ADAMTS10, ADGRL2, ADGRL3, ADORA2A, AEBP1, AFMID, AGL, AIG1, AKAP1, AKAP4, AKAP8L, ALDH3B1, ALG13, ALG8, ALKBH1, ALS2CL, AMD1, AMHR2, AMMECR1L, AMY2B, AMZ2, ANAPC11, ANAPC5, ANGPT1, ANGPTL4, ANKMY1, ANKRD13C, ANKRD37, ANKS3, ANXA2, AP4M1, AP5S1, APBB2, APTX, AQP10, AQP6, ARAP1, ARFGAP2, ARHGAP19, ARHGAP32, ARHGAP5, ARHGEF3, ARID1B, ARIH2, ARL13B, ARMC9, ARMCX2, ARMCX4, ARMCX5-GPRASP2, ARV1, ASAP1, ASB9, ASIC2, ASPM, ASS1, ATP6AP1, ATPAF2, ATXN2L, AZIN2, B3GALNT1, B4GALNT3, BANP, BAX, BAZ2B, BBIP1, BCAS3, BCAT1, BCLAF1, BCO2, BEX3, BICDL1, BICRA, BIRC3, BIRC6, BIVM, BKGD, BMP1, BPTF, BRCA2, BSCL2, BTAF1, BTBD19, C14orf93, C15orf40, C1QTNF6, C2, C4B, C4orf50, CACNA1C, CACNB2, CARD8, CARMIL3, CARS2, CBARP, CBLB, CBX2, CCDC144A, CCDC17, CCDC171, CCDC18, CCDC24, CCDC3, CCDC7, CCM2, CCND3, CCNI, CCNP, CD22, CDADC1, CDC25B, CDHR3, CDK5RAP3, CELF3, CELF6, CENPS-CORT, CENPT, CEP78, CEP85L, CERS4, CFAP119, CFAP251, CFAP44, CFAP61, CGRRF1, CHD1L, CHEK2, CHID1, CHMP2B, CHRNA7, CHTF8, CHTOP, CIB2, CIZ1, CLCNKA, CLMB, CLN3, CMC2, CMTR1, CNIH3, COL13A1, COL26A1, COL27A1, COMMD4, COMMD6, COPS5, COQ10A, COX20, CPLANE1, CPNE2, CRACR2B, CRCP, CRLS1, CSAD, CSDE1, CSRNP2, CTBP2, CTNNA1, CTSZ, CWF19L2, CYP2D7, CYP2J2, DAB2, DAG1, DAP3, DBNL, DCLRE1C, DCT, DCTD, DCTN1, DCUN1D4, DDX39A, DDX5, DDX60L, DEDD2, DENND10, DENND6B, DEPDC4, DGKQ, DGUOK, DHX30, DICER1, DISP1, DNAAF11, DNAAF3, DNAI4, DNAJB4, DNAJB5, DNAJC19, DNHD1, DNMT1, DPH1, DPH7, DRC12, DRC4, DRG2, DRP2, DYNC2I1, DYNLL1, EBF3, ECHDC2, EIF3I, EIF4A2, EIF4E, EIF4E3, EIF4G1, EIF4G3, ELAVL4, ELOVL5, EME1, EML2, ENGASE, ENTR1, EPB41, EPHA7, EPS8L2, ERBB2, ERFE, ERMARD, ESRRG, ETFDH, EVA1A, EVA1C, EVI5, EXO5, EZH2, FAM151B, FAM156A, FAM161A, FAM167A, FAM193B, FAM91A1, FANCA, FANCG, FANCI, FASTK, FASTKD4, FAXDC2, FCHSD1, FGFR1, FGFR2, FGGY, FGL1, FHAD1, FHIP1A, FLOT1, FLOT2, FMN1, FMNL1, FNTB, FOSL1, FSIP1, FXYD6, GAB2, GALE, GARIN5A, GBF1, GCSH, GEMIN5, GET1, GFM1, GGT1, GINS1, GIPC1, GMPR2, GNB1, GNG2, GNPAT, GOSR2, GPR137B, GRB10, GRHL1, GRIA2, GRIA4, GRK4, GSN, GTF3C5, HACE1, HACL1, HAGH, HAX1, HDAC10, HDAC11, HDAC7, HDAC9, HDGFL3, HDHD5, HDLBP, HERPUD1, HEXIM2, HIC2, HIVEP3, HLA-A, HNRNPA2B1, HNRNPD, HNRNPH1, HPGDS, HPS4, HPS5, HSD17B10, IARS1, IFI27L1, IFITM3, IFT22, IFT88, IFTAP, IGF2, IGFBP6, IL31RA, IL32, INPP5B, INPP5J, INSIG2, INTS11, IP6K2, IPO9, IQCB1, IRF1, ISYNA1, ITGA6, ITGB1, JADE2, JAKMIP3, KAT2A, KATNB1, KCNK1, KCNN1, KCNQ5, KCNT1, KDM2A, KDM8, KHDRBS1, KIAA0319L, KIAA0586, KIAA1217, KIF24, KIF27, KIF9, KIRREL2, KLF12, KLHL32, KMT2C, KMT5B, KRIT1, L3MBTL2, LARP4, LAT, LAT2, LCLAT1, LCOR, LDB2, LETMD1, LIMCH1, LIMS2, LIN54, LIPT1, LMBR1L, LMLN, LOXL3, LRRK1, LRSAM1, LSP1, LSS, LTK, LUC7L3, LYPLA1, MACROH2A1, MAGIX, MAN2C1, MAP2K3, MAP4, MAPK9, MAPT, MARCHF2, MARK3, MAX, MBNL3, MCU, MDM2, MECP2, MECR, MED16, MED17, MEGF10, MEGF11, MEIOB, MELK, METTL17, METTL26, MFAP3, MFAP3L, MIB2, MICOS10, MICU3, MIF4GD, MIGA1, MIOS, MIPOL1, MISO1, MKS1, MLKL, MLLT10, MOB1B, MOGS, MOK, MPP4, MROH6, MROH8, MRPL23, MRPL33, MRPL55, MSL3, MST1, MTA1, MTERF1, MTO1, MTUS1, MX1, MYO15B, MYSM1, MYT1L, MZF1, N4BP2L2, NAB1, NAGK, NAGPA, NBPF26, NBPF3, NCBP1, NCBP3, NCKAP5, NCOA1, NDRG2, NDUFA10, NDUFA12, NDUFA5, NDUFAF6, NEDD4L, NEK3, NEK8, NEU4, NFATC3, NFRKB, NFYC, NHSL2, NID2, NIM1K, NIN, NLGN4X, NOL8, NPEPPS, NPRL2, NRP1, NRXN2, NSD2, NSG1, NUDT13, NUMA1, NVL, OSBPL10, OTUD4, OTUD7B, P3H4, PAAF1, PABIR2, PABPC4, PACRGL, PAEP, PAK1, PAQR6, PCBP3, PCDH1, PCGF3, PCMT1, PCSK4, PDE10A, PDE9A, PEAR1, PEG3, PEMT, PGM3, PHF12, PICK1, PIGT, PIP5K1A, PIP5K1C, PJVK, PKNOX2, PLA2G15, PLEKHA2, PLEKHA5, PLEKHB2, PLEKHG5, PLOD1, PMFBP1, PMM2, PNPT1, PODNL1, POFUT3, POGZ, POU2F2, PPDPF, PPIE, PPIP5K1, PPP2R5B, PPRC1, PQBP1, PRC1, PRDM8, PREX1, PRIMA1, PRIMPOL, PRMT7, PROCA1, PRODH, PROM2, PRPF40B, PRPF6, PRPSAP2, PRUNE2, PSMD12, PTCH1, PTH2R, PTP4A2, PTPN20, PTPN4, PTPRM, PUM1, PYCR1, RAB5A, RAB8B, RABGGTA, RACGAP1, RAD1, RAD51B, RAD51D, RAI14, RALB, RANBP17, RAP1B, RAP1GAP, RAPGEF1, RAPH1, RBM12, RBM23, RBM28, RBM39, RBMX, RBPJ, RCBTB1, REPIN1, RGS12, RGS8, RHBDL3, RHOC, RICTOR, RIMKLB, RIPK2, RNF10, RNF38, RNF8, RNFT1, RPE, RPL13A, RPL23, RPRD1A, RPS6KA3, RPS6KB2, RSRC1, RTN3, RUMY3, SAMD11, SCN1A, SCN7A, SCUBE2, SDHAF2, SDHAF3, SEC11C, SEC31B, SEC63, SEMA4A, SEMA4F, SEMA5A, SEMA5B, SEPTIN2, SEZ6L, SFXN2, SGIP1, SH2B1, SH3D19, SH3PXD2A, SH3TC1, SH3YL1, SHFL, SIN3A, SIPA1L1, SIPA1L2, SIRT5, SLC12A8, SLC12A9, SLC17A5, SLC25A17, SLC25A19, SLC25A36, SLC25A37, SLC25A45, SLC2A11, SLC35F2, SLC35F6, SLC35G1, SLC37A3, SLC39A11, SLC39A13, SLC39A4, SLC43A1, SLC44A2, SLC5A7, SLC66A2, SLC7A6, SLC9A8, SLC9B1, SLC9D1, SLCO4A1, SLF2, SLU7, SMPD4, SMTN, SMYD5, SORBS1, SORBS3, SP100, SP140L, SP2, SPAG1, SPATA6L, SPATS2L, SPG7, SPIN3, SPINT1, SPNS1, SPOP, SPPL2B, SPTBN5, SRCIN1, SREBF1, SRSF7, SS18, SSX2IP, ST3GAL4, ST3GAL5, ST3GAL6, ST6GALNAC2, ST6GALNAC4, ST6GALNAC6, ST7L, STAG2, STAT2, STAT5A, STAT6, STIL, STING1, STK40, STXBP2, SUOX, SV2C, SVOPL, SYNE1, SYT14, SZRD1, TAF1D, TANGO2, TARBP1, TASOR2, TBC1D7, TCF25, TCP11L2, TCTN2, TEAD2, TEAD4, TFDP1, TFR2, THADA, THOC2, THYN1, TIA1, TIAL1, TIAM2, TM7SF2, TMCC1, TMEM126B, TMEM14B, TMEM161B, TMEM175, TMEM218, TMEM254, TMEM273, TMEM44, TMEM52, TMEM63A, TMEM91, TMEM94, TMPRSS15, TMX2, TNC, TNFRSF11B, TNK2, TNRC18, TOMM40L, TOR1B, TOX2, TP53BP1, TPCN1, TPD52L2, TPM1, TRAF3IP3, TRAIP, TRIM16, TRIM22, TRIM6, TRIM9, TRIT1, TRMT10A, TRPC1, TSPAN14, TTC19, TTC23, TTF2, TTPAL, TUBA8, TULP3, TULP4, TWIST1, TXNRD1, U2AF1, UBA52, UBAP2, UBE2G1, UBE2I, UBE2Q2, UBE3A, UBXN6, UFC1, USP2, USP30, USP37, USP48, VCAN, VCPKMT, VEGFA, VEPH1, VLDLR, VPS13C, VRK2, VRK3, WAC, WBP2, WDFY2, WDR20, WDR62, WDR90, WFS1, WIPF1, WNK1, WSB1, WTAP, WWOX, XKR7, XYLB, YAF2, YLPM1, ZBTB14, ZBTB21, ZBTB25, ZBTB37, ZCCHC7, ZCWPW1, ZDBF2, ZDHHC11, ZDHHC11B, ZDHHC16, ZDHHC6, ZFC3H1, ZFP1, ZFX, ZFYVE26, ZGRF1, ZHX3, ZIK1, ZMYM1, ZMYM5, ZNF143, ZNF185, ZNF195, ZNF202, ZNF254, ZNF28, ZNF333, ZNF341, ZNF346, ZNF382, ZNF415, ZNF417, ZNF419, ZNF433, ZNF517, ZNF521, ZNF529, ZNF536, ZNF559-ZNF177, ZNF575, ZNF596, ZNF654, ZNF655, ZNF664, ZNF680, ZNF695, ZNF717, ZNF761, ZNF791, ZNF805, ZNF827, ZNF83, ZNF93, ZNG1E, ZNG1F, ZSCAN26, ZSCAN31
Column: 13046_2025_3573_MOESM1_ESM.xlsx-Table_S3-mRNA_splicing_events

Genes (79): AASDH, ABCD4, ACIN1, ACSF3, ALG8, ANKRD13C, AP4M1, B3GALNT1, BAZ2B, CCDC18, CELF3, CEP85L, CHRNA7, CLMB, COL27A1, CSRNP2, DEDD2, DEPDC4, DNAJC19, EXO5, FAM193B, GCSH, GNG2, HAGH, HDAC10, HEXIM2, INPP5J, IRF1, KCNQ5, KIAA0586, KIAA1217, KLF12, LUC7L3, MLLT10, MRPL55, MYSM1, NHSL2, PABIR2, PRC1, PRIMPOL, PTCH1, PTPN4, RAP1GAP, RIPK2, RNF38, RUMY3, SEC11C, SEMA4F, SEMA5B, SLC25A36, SLC43A1, SLC9A8, SPOP, SREBF1, ST3GAL5, ST6GALNAC2, ST6GALNAC4, STAG2, SUOX, SV2C, TASOR2, TCTN2, TEAD2, TFR2, THADA, TM7SF2, TMEM63A, TMX2, TNRC18, TPCN1, USP2, USP30, WDFY2, WDR20, XYLB, YLPM1, ZBTB37, ZDBF2, ZSCAN31
Column: 13046_2025_3573_MOESM1_ESM.xlsx-Table_S4-Supplemental_Table_3

Paper: PMC12853711
